Paper: PMC8591464
Source: Rummagene, which extracts columns of genes from supplementary tables. Genes are given as human symbols even where the study used another organism, and not in the table's order.

Column: mmc2.docx-0-Supplemental_Materials_2_Overview_of_the_Pearson_s_correlation_of_CPE_with_all_genes_in_the_KEGG_PROTEASOME_pathway
Caption: Multimedia component 2
Genes (41): PSMB4, PSMA6, PSMD4, PSMC4, PSMB9, PSME4, PSMB2, PSME1, PSMD8, PSMA4, PSMB7, PSMB5, PSMF1, PSMB8, PSMC5, PSMD1, PSMD14, PSMA1, PSMC6, PSMB3, PSMB1, PSMB6, PSMD13, PSMB10, PSMA5, PSMD7, POMP, PSMC2, PSMD2, PSMA2, PSMC1, PSMD6, PSMD12, PSMC3, PSMD11, PSME3, PSMA3, PSMD3, SEM1, PSME2, PSMA7
